Paper: PMC4803270 (part 1 of 2)
Gene lists read by software from the paper's tables and supplementary files (Rummagene). Names were converted to human gene symbols, whatever the organism studied; row order is not kept.

Column: pone.0151788.s008.xlsx-Table_S3-S3_Table_The_GoI-Time_regulation_profile_This_is_the_list_of_genes_significantly_regulated_at_individual_time_points_The_values_are_in_log2_fold_change; pone.0151788.s006.xlsx-Table_S3-Table_S3_The_GoI-Time_regulation_profile_This_is_the_list_of_genes_significantly_regulated_at_individual_time_points_The_values_are_in_log2_fold_change
Caption: and the collection of transcripts was defined as Genes of Interest-Time Course Differentiation (GoI-Time) (**S3 Table**)  The GoI-Time regulation profile.This is the list of genes significantly regulated at individual time points. The values are in log2(fold change).(XLSX)  Click here for additional data file
Genes (749): ZMAT1, DEFB108B, PROSER2, KCTD11, CPA1, GNMT, CES2, NCMAP, SLC44A2, MRPS9, BORCS5, ALG12, GALNT10, IFNA21, F11R, PECR, TEX29, ZNF146, MYG1, NUDT13, ETV3, ETFDH, PCDHA6, GSTA2, ADSS1, PRICKLE1, BCL11B, ACKR1, OR10K1, UPF2, ZNF770, KRTAP5-2, RGS12, TP53RK, B3GNT8, KRTAP19-3, OR1L8, LRRC55, MFGE8, LCOR, ZNF707, RMDN1, F2R, POPDC2, PRKCI, DUSP5, CC2D2B, PFKP, OR7D4, NCAPD2, RNPEP, PLGLB2, ZNF292, HNMT, PCDH11X, HTRA2, GPR37, KCNV2, JPH2, SDC3, GARIN3, COMP, IL1B, PLAUR, TRMT1L, TMEM52B, ENTPD4, COPS8, CCDC47, SERPINF1, EPN2, KLHL17, P2RY10, ADAM12, ABCC6, EEF1AKMT1, VPS13A, TPM1, POLR1B, AGMAT, DNAJB14, CLEC4E, CKAP2L, GRSF1, NUP58, KIF25, UGT1A6, SMIM43, SCARB2, P4HTM, FICD, KCNQ4, TAAR8, ZNF430, TM9SF3, OPA1, P2RY6, CTSV, USP54, SLC45A2, ZNF668, VPS36, OR6S1, RPL39L, LY6K, SYNJ2BP, DDX43, FTH1, MTMR1, CPA2, CMBL, HR, MDM2, SLC4A3, SHMT2, SPRY4, RNF4, MLH3, WDR3, ZNF675, OR2A1, PRSS3, ZNF14, SDCCAG8, PRTFDC1, CHN2, ATP4B, COX7B, DNAJC12, OR1M1, PDE1A, DNAJC10, ZNF224, MTTP, SPIN2B, SMOC2, AMIGO3, IKZF1, FCGR3A, DTNA, KIR2DL1, HNF1B, TMEM234, MRPS30, CSTPP1, PNLIPRP2, LANCL3, KREMEN1, RASL10B, ALLC, TNFRSF6B, DRD1, CAMK1D, USF2, UBXN7, OAZ3, RELT, NTRK1, BMERB1, TNFRSF10A, REG1A, DMPK, SEC31A, ADGRF5, SF3B6, GATA2, ENPP4, ZNF575, PTS, PAGE5, HYAL1, SF3B1, ANXA1, WDR74, ZNF57, SH2B2, PRLHR, NCAPH, SLC39A3, CTSF, LIMD2, GPR158, CTRC, TRMT9B, HVCN1, SFTPA2, HUS1B, KRTCAP3, DYNC2I1, ICMT, KLRK1, CASP7, FRMD6, RELN, ARHGAP45, UCK1, ZNF559, MTRF1L, ZG16, MFAP2, THAP1, BCL2, ZCCHC2, NPAS2, ASB8, ZNF33A, ARMC2, ZFP82, MARK3, ACTMAP, TMEM41A, HIF3A, ADRA2A, STXBP2, ITSN1, RPL26, ATP6V1G3, RIMKLB, HSF4, SLCO6A1, CYP1A1, CNTD1, OCIAD1, OBP2A, GLIPR1L1, TRIM28, SEMA3A, SLC10A1, PLK2, KIR2DS2, CAMK2N1, PLXNA3, CP, SHROOM3, MTOR, MYRIP, BSPRY, DGAT2L6, TRIM47, GFRA2, ATP6V1A, SLC22A12, GRK6, HEPH, FAM221A, ITGA8, RANBP3L, PCSK7, ADAMTS17, IVD, HCFC1R1, HMGB4, LIAS, METTL25B, TMC2, KNG1, SLC16A12, SON, DHX40, MED1, CPM, COL4A1, MAP2K5, TMEM135, YIPF4, QSOX1, ADAMTSL1, CCDC33, TULP3, CD47, PTGR2, ITSN2, UBE4A, PLEKHG5, PLA2G7, BNIP1, RAB18, RARRES2, AP2B1, SLC51A, SPINK1, NPAP1, GHITM, C1S, OSCP1, TRMT2B, NEUROD1, ESPNL, PML, LTBP2, IRF2BP1, MUC7, CNOT9, STK31, RAPGEF3, KALRN, THOC6, USP12, KCNG1, POU4F1, ZBTB24, CKLF, MEF2A, PBDC1, REG1B, ZNF483, ZNF77, ZNF277, MVD, NTNG2, SIAH1, LYRM4, CENPK, PRR16, CCDC91, LEP, RANGRF, OR13C8, DSN1, ZNF565, GALP, THSD1, BMP6, CEP112, DCDC1, ZBP1, SPATA6, PSG5, APOB, RIPOR2, TAS2R43, H4C12, SAA4, SS18, ACHE, CDX2, FNBP1L, SLC13A4, OR6N1, SLN, STX2, UBR1, CCDC15, RXFP2, SLC26A8, CLDND1, RNF111, TUBGCP4, LAIR1, HGD, SLC1A4, NFAM1, CPEB2, FMO4, MAP3K20, HMBOX1, PKHD1, FAM110A, VBP1, PER2, IP6K3, PIKFYVE, TIMM23, FIBCD1, DBNL, IFNA6, TSC1, PCDH1, LTBP1, RRAGB, TAF8, PABIR1, AMY2B, ZSCAN9, CA1, MED18, SERP2, TMEM190, KCNS1, GINS3, DDOST, RPP38, SERPINB12, PRND, MYOF, GPR139, INPPL1, TTR, HBS1L, CENPC, FAXC, CCDC134, SUMO3, CTPS1, RCC1L, ESRP1, BGN, APOH, SYNC, LATS1, COL9A2, SACK1A, IL11RA, RECK, EBNA1BP2, GNPDA2, PRSS1, SERPINB7, SASS6, DNAH3, NDFIP2, MIS18BP1, FAM131B, SETD7, RBM34, SPIN4, CTIF, MYOZ2, MALT1, CACNG5, CHST14, SLC36A2, CLCN6, SLC16A2, WDR31, KRTAP5-1, CAMKK1, ANKRD6, TIMM44, PHLDB2, CYP2A7, SELENOV, HOXC11, FAM50A, NRG1, WDR6, NIT2, BAIAP2, EFNA3, PYCR1, FCGR2B, RFLNB, GSG1, MYH3, CAV3, ZNF627, KATNB1, DDB2, RNF14, LCN1, ZC3H6, SLC25A15, ADIRF, TMEM191C, NACC1, RUFY3, DCTPP1, APOA1, DCAF7, UGT2B10, CPNE1, BIRC6, OGG1, SOST, METTL21A, NFATC3, PCIF1, SCOC, ZC3H12A, DNAJB1, ANKRD37, ZNF226, HPS1, DNMT3L, SDCBP2, STAG1, AGAP6, ATG4C, SAXO1, PGLYRP2, RBM19, CHMP1B, PAXX, ASCL4, RYR1, DGKQ, IL27, SLC14A2, KIF15, A2M, TAS2R3, DEFB119, LARP1B, CA9, PCDHGC3, POLA2, CLCF1, PLD2, SERINC2, P2RY12, MDGA2, FEZF2, TMEM184B, PXDC1, DAZAP1, TNKS2, SNX21, TNFRSF4, CGRRF1, LHX2, TYMS, BBS10, IL10, METTL2A, TBCE, FRMD4A, TENT4A, MT-ATP6, ECE2, CELA2A, TGFBRAP1, WNT7B, SERPINE1, CENPE, ASAP3, EIF2B3, HGH1, BICRA, COLEC12, MME, DRC8, FEM1B, CASS4, BHMT, CA10, SLIT2, SLC25A16, RAP1GAP, ZSCAN31, RESF1, BAK1, AHSG, NME1, PLD1, CMTM3, NLGN2, TBX2, NPR3, KCTD4, TPD52L3, WDFY3, RICTOR, CHD6, FUCA2, S1PR4, SOX10, PRPF38B, SMG5, KRTAP19-5, PAX8, CPA3, SPATA16, UGT2A3, NR3C1, CRLF2, SCG2, RIMS3, ARHGAP12, EXTL3, PLCD4, CPA5, KLF10, ZNF26, LSM8, TYR, ENOSF1, COX8A, AMHR2, KDM5C, HSPB6, BEND2, GBGT1, TMEM54, ZSWIM2, ABCB10, OR6X1, TMPRSS4, CCNYL1, BARX1, ACTA1, PZP, CCDC141, TRRAP, FAM13A, KIF2C, ACTL7A, B3GNT4, CD8B, KLK4, CREBBP, GM2A, ASTN1, SMC1A, ZNF791, ABCA9, ATP5MK, SYT15, ATP6V1B2, TMED1, MTFR1, TAB3, C19orf18, LIMK1, MAP1B, GRK3, COL11A1, TGFBR1, PRM3, PPARG, OR10T2, HAGHL, IL1R2, C5orf34, CSHL1, CHGB, NXPE4, XAGE1B, SULT1E1, THG1L, RAVER1, ABI3, OPN1SW, ATPAF2, CYP8B1, HECA, COIL, SIRT4, AQP7, CPNE8, PTCD3, FBXO44, ASB5, CYP4Z1, RBIS, ZSCAN22, PRMT5, KANSL1, DMBT1, NEO1, TTLL1, DIO2, SLC26A3, ZNF296, PSG1, PABIR3, TBC1D23, TRIM44, ADI1, SGSH, UBTD1, DMD, SPTB, CCL14, L3MBTL3, TRIM23, LGR4, SIX4, OLIG3, BTNL8, ACBD5, MTRF1, SAPCD2, KCNJ11, RABGGTB, ADH1C, COX8C, GKAP1, IRF2BP2, CCR9, JADE1, KRT3, CFH, MTURN, MAP3K7CL, ZNF397, BRWD1, GPR65, TMEM17, HPN, BLOC1S3, IL5RA, ZNF234, ALOX15, SELENOH, ATP1A2, GPR161, TSLIG3C, VASP, EIF2B5, PTPN23, RCVRN, ABRAXAS1, PLIN1, CNGB1, UCHL3, RBM11, PHKB, C4B, MAP4K3, ALPI, ALDOB, WBP4, VOPP1, PCDHB7, ZNF543, TACC2, CNOT1, FBXW10B, FOLR1, TMEM95, FAM76A, KLF15, RDH5, ZNF568, HSPA4, LUZP4, EPHX2, PSTK, OR52B6, SDE2, ABHD16A, FXYD1, ROBO4, TMEM39A, ADA, MPHOSPH6, ADD2, RSRC1, PLPP6, FGD2, GNG11, ZNF236, CRCP, GGT1, NUPR1, DENND1A, CLMN, POU2F3, DIDO1

Column: pone.0151788.s008.xlsx-Table_S3-Unnamed_2; pone.0151788.s006.xlsx-Table_S3-Unnamed_2
Genes (629): KLHL2, COA7, GFI1B, ALDH1A1, SCAMP3, MYO19, LANCL1, LRRC4C, BTBD8, REPIN1, GPR65, PEPD, PDE12, SRPRA, CPA5, SLC28A3, SMG8, GABPB2, NOA1, APOD, SPINT2, CFAP20, PWP2, CAPN15, POFUT1, PPP1R16B, TLR4, TEF, MRPS10, PLEKHN1, FUT7, NFU1, AHCY, MPRIP, RGL1, S100A10, TAMM41, VCPKMT, PCBD1, PLEKHH3, NXF2, CALHM6, MDM4, ZKSCAN7, TOR1B, SLC14A2, TENT4B, NELFA, ADA, MYCT1, TXLNA, APOBEC3C, MRPL9, ACTR5, DYRK2, BGN, ZBTB26, CHRNB1, CLTC, SYNCRIP, GH1, ZSCAN22, MCFD2, HNRNPD, SLC25A2, CR2, DHDDS, TLCD3A, ATXN2L, MAP3K15, ZNF649, ITGAE, GSX1, EEIG1, RFX5, DDX17, NREP, CHAC2, INO80, GLS, ALKBH5, RAI1, MYCL, ADGRF4, SLC37A3, PTBP1, TGFA, RYBP, SMG9, ZFP64, RAD51C, RSPH9, CREB3L2, MPZL2, S100A8, RCVRN, ANKRD27, NT5C1A, KYAT3, POLD1, RUVBL1, STIMATE, INPP5E, CNMD, HGD, TRPM1, WDR45, ABCG2, PIM1, SDHD, PTPN13, ST18, DERA, CDKN2D, ZDHHC23, IL18RAP, ADORA3, CSTF2, KLHL17, SAA4, HACD3, KPNA3, FXYD1, PRKCQ, COLQ, NMB, SOCS2, H2BC13, JRKL, POLR1C, FTSJ1, SFPQ, DNASE2B, HNRNPR, CHRNA2, SFMBT1, OR14K1, CISH, POLR3E, SLC66A2, RBL2, MYBPH, IKZF1, DNAJA3, CCDC158, OR5P3, LAG3, TCERG1L, HOXB7, FANCE, PRR11, DONSON, MAPKAP1, WARS1, CDHR1, SMPD4, RTN4IP1, CYFIP2, GFPT1, AKT3, TBC1D15, NOD2, TXK, KHDRBS1, ADGRE1, SLC25A17, ABHD2, TRAPPC2L, ANXA3, NLN, KCNJ14, AIM2, TIPARP, ZKSCAN4, DDIT3, TLR5, H2AC17, MAGI1, SYTL3, CCDC186, CCDC97, YBX1, LITAF, FCAR, ITGAL, USP28, EPB41, GJD2, IMMT, SOCS1, SPCS2, TMEM43, KRTAP4-2, COG3, MCM4, IGF2BP3, RBBP7, TRIM16, CSRNP2, WDR90, RBM33, CNKSR3, KRT77, ADGRL1, CHKA, SPTB, MANEAL, SNORC, MTPAP, RIMS1, CHRM1, EFNA5, SLC25A37, ADAMTSL1, XK, PAX8, TARBP2, SARS2, KCNH7, QSOX1, MRPL33, PDIA4, ZNF488, UBR7, PRMT2, DNAH1, STUM, CD200R1, ANP32A, CLEC1B, IMP3, MAP3K8, KCNC1, C1orf35, NELFCD, SIDT1, KIF25, MOGAT2, SOS2, ACER1, STING1, MTAP, BLNK, IL24, FGFBP3, PIGC, HILPDA, CRISPLD2, TAF11, IWS1, CKLF, SLC39A2, WARS2, NIBAN1, ADH7, PDE1A, PBK, SLC39A3, IFNGR1, CDR2, CAPN3, KHDRBS3, CPA3, CRTC3, ELFN2, NOL10, DDX50, SERP1, FLT1, TRIM28, PCDHGC3, ACKR1, PLD3, DCPS, E2F3, HSPA4, NUP98, GBP2, OGFRL1, AIG1, ZBTB5, CHST14, HYOU1, RPUSD2, DIMT1, NEUROD4, OR4D11, DFFA, GUCY2D, LRRC59, GIMAP8, DNMT1, CKAP5, MMP8, DOK6, MPZL3, DHRSX, DPYSL2, ITM2C, OTX1, RTTN, WDR45B, MED23, CCDC15, KRTAP19-3, CLEC4D, CEACAM5, JPH2, DHX57, INVS, C8orf76, KDM2B, HIRIP3, GEMIN8, TBL2, DPP3, ZFP82, NT5M, RNF4, H2AC13, FBXW9, OR6N1, DKC1, ENTR1, DPCD, PPM1D, APEX1, FUT2, SLC22A25, TBC1D4, ILF2, HOXC13, NT5DC3, TRIM10, BLTP3A, GPR119, STT3B, HIVEP2, LDOC1, PITPNB, CDK2AP2, SLC44A1, KIF6, FARP1, CUL4B, NCMAP, RHBG, ZNF442, DNAL4, DPM1, ZBTB47, FBXO34, TLE3, ELL2, SULF2, CD3D, SART3, OR5AS1, RRP15, TTC4, ZNF449, TMX4, PCDHB5, CHST2, IRAK3, MYF5, SERPINH1, HORMAD2, TTI1, ACOX1, ABCC9, PODXL2, ZNF280A, USP39, TRPA1, ZNF621, TTC17, TAF6, CMTM3, EPB41L3, MYRIP, TRIM15, BAMBI, GRK1, HR, EPHA5, VSTM4, PDXK, SELENOH, ST6GAL1, IFNB1, SNX9, SHROOM3, MON1A, CCDC33, SCN3B, FBXO27, PLXNA2, SENP2, TREX1, NDST3, GH2, LMAN1, MPO, SLC25A4, SRP68, C1orf94, CENPU, VDAC1, MARCKS, TTLL11, PRL, ADAT1, DTNBP1, ADD2, NPAS2, PTGER3, NR1I2, SF3B1, CCS, SRARP, ITGB1BP1, SLC25A22, KCTD11, MMS19, MAP2K1, TMC2, CNDP2, TMEM120A, ENSA, NUP214, GTPBP4, KCTD5, MBD1, PLAUR, NTNG2, CANX, PRPF40B, RBM28, UFSP2, CSF2, GGT1, DDX47, POLR3B, ADRA2B, HDHD5, IL1R2, BAIAP2, VPS33A, CCL1, SPIN1, PSG5, SPAG1, INHBA, FUBP1, RUNDC3A, WDR59, PML, ICMT, DUOX2, MTMR4, IL11, BANP, PDPN, KLHL3, LCN6, PRDX3, SYCP2, H2AC8, RBM10, UBE3C, H4C5, CLEC10A, ZNF613, ANKRD37, METTL13, CCDC126, FZD1, ACVR1B, DNAJC10, SLC5A2, PCDH11X, PRAMEF7, MMUT, PASK, OR10A7, FEM1C, RBBP8NL, GNG11, DDX19B, LY96, STAT4, UBTD2, USP15, SCN2B, CDK14, EIF2B2, USP10, SSRP1, SNX27, OR5P2, GRIK2, MSRB1, SASH1, H2AX, FBXO4, MSL3, CRMP1, MAP3K7CL, GTPBP10, RBM26, ABHD16A, JADE2, TREM1, F2RL1, ORC6, ZNF28, CPOX, PSTPIP1, MOSPD2, PTCRA, HLA-DRB1, IPO9, NMT2, CCNB1IP1, WRAP53, ZNF74, METAP1, TAAR2, MIS18BP1, TRIT1, MCTP1, PRTFDC1, ASH2L, SLC11A1, ACAD10, RBBP9, SNAP47, LAMTOR5, B3GALT6, IMPDH2, KYAT1, C20orf202, MUS81, PTGS2, SOX4, EPN2, GCDH, NOMO1, ZNF497, FAM184A, CHFR, KMT2C, ACVR1, SFRP5, RPRD1B, DTNA, PLXNC1, DNAJC19, ITGA10, MAML1, PABPC4, CACNA1S, SLC35E4, GORASP2, HEPACAM, YWHAQ, YARS1, INTS2, LPIN1, H2AZ2, LAYN, ART1, PDHB, GALNT11, TLR8, EPB41L5, FAXC, COG8, TTLL9, TJAP1, ZDHHC16, SCN4B, SETBP1, CUX1, HUS1B, ZNF169, CHSY1, MTHFSD, INCENP, PDIA6, ADAMTS17, CSF2RB, SUPT16H, MAP2K7, AGPAT3, HSPA5, HSPH1, GRK3, DDIT4, KAT2A, SLC25A40, IPMK, H2BC5, GNAQ, ACBD6, FDFT1, PRSS41, RRM1, RBM34, PRDM4, UGCG, ZFYVE19, RIC3, KRT12, NKPD1, ALDH6A1, MITF, HIPK3, API5, OLA1, IL1RAP, DTX1, TMEM25, ARHGEF18, B3GALNT1, ITK, RIMS3, PAICS

Column: pone.0151788.s008.xlsx-Table_S3-Unnamed_4; pone.0151788.s006.xlsx-Table_S3-Unnamed_4
Genes (748): KIF15, POLR2L, TXLNG, GCHFR, TCF12, AGRN, KLHL18, AGR2, MIA2, RASAL1, SLAMF7, HCAR1, CAMTA1, EIF1AX, ZSWIM2, HIPK4, NEURL2, ZMYM6, BEX3, ANKFY1, INMT, PTBP3, GRIN2D, ITM2C, MYBPC3, TRPV1, ITGA8, OGDHL, RPRML, RBM22, TTR, COMP, AIM2, SPDYE1, MCPH1, TRPM6, PI4KB, ZNF350, CAMK1D, RHEB, ACBD4, CBFA2T3, LCE3A, STK3, MRPL12, ETHE1, GNAO1, CASP10, MYF5, POU2AF1, APOM, CELA2A, IGFBP4, TBX1, CRYGB, HSD17B8, DDR2, FIBCD1, PLK2, EFTUD2, SWI5, OIT3, DNAH11, CYP21A2, KIF12, GNRH2, ABHD16A, CTRL, SORD, MUC15, THOC1, TPD52, EMP3, CCNJ, UPP1, TSGA10IP, SLCO5A1, CARD19, H2AC7, KLK4, PDK4, SCHIP1, CLEC1B, HNRNPUL1, PPEF2, RBPJL, CORO1C, HR, MNMIP1, TMEM138, APOBEC2, MSANTD2, MAP7, NRN1, TDO2, TPRKB, GLIS2, FAM20A, PDHA1, RASIP1, PLCD4, CYB561, KRTAP10-10, CCDC22, ATAD1, TMEM131L, CHL1, KIR2DL1, MATN4, OR1J2, MXD3, BMERB1, BHLHE40, OAZ3, SYT4, ROBO1, PABIR1, AKAP3, ZNF709, ADHFE1, ANXA3, CUBN, PZP, CFAP54, HSPH1, UCP3, APOBEC1, SLC35G5, TREX1, AHSG, CLIC2, DHRS2, NASP, PRICKLE3, FOXC2, GIPC2, TEKT2, FHIT, WDR93, CACNG1, STARD10, IGSF9, HCFC1, CACNA1E, RABEP1, RAE1, ACACA, MIP, NR2F1, ELAVL2, RFX4, CSF3R, ZNF33A, ITGA3, NUP50, C3orf22, LY6G5C, WDR77, HPS1, TIE1, DYNC2LI1, CD276, DPH1, RNF126, TRIM25, GPRC5B, SNORC, PPP1R3F, TNFRSF19, FGFBP2, H1-5, MMP14, ST3GAL5, WIPF1, CHAT, CA5A, KLRC2, SLC25A37, PHOSPHO2, CPN2, MBOAT7, AMN, LILRB1, CKLF, KCNA7, APOC1, BARHL2, KRTAP5-6, EPHA7, CTTNBP2, UBE2Q1, DNAJC10, STMN1, GTF2A1L, APOF, BTK, NPAS2, RUNX1, C12orf42, RDH12, ST6GALNAC1, LTK, GH1, SMG9, IKBKG, RSU1, FAM221B, CSH1, GATA1, FIGNL1, ILRUN, SLC25A24, SLC39A7, MAPK8IP1, HHAT, CCDC8, ACTL7B, PTGR2, GRM3, H2AC18, KCNC4, RDH5, ZSCAN16, GH2, NOC4L, RASD2, CARD14, FCN2, GALNT14, APTX, CEP112, FGF1, GLIPR1L1, KRTAP20-1, OR7D4, LRRC75B, RNF2, PVRIG, KLRC3, TAX1BP1, CLDND1, MUC4, MACROH2A2, SGO1, EFNA3, RHO, NFATC3, NUDCD1, NDST2, ENSA, WNT3A, TXNDC11, KLRC4, GAGE1, FETUB, FAM50A, BGN, F13B, FXYD5, TRPV3, SFI1, COL8A1, PBK, DEFB119, DCLRE1A, DENND6A, ST6GALNAC6, SLC39A1, OR5P3, MIGA2, ASF1A, TREM1, PEAK3, CUL2, ZDHHC14, ADRA1B, CAPN6, PER1, LIG1, DNAJB1, ZBP1, PLEC, KCNK16, CHI3L2, UCK1, POU4F3, NOL4, ADORA3, METTL6, PABPN1, CHCHD5, NIF3L1, ABCA3, MDN1, SLC7A9, PRM3, DLC1, SLC25A47, CDT1, BANK1, FAXC, PARM1, KRTAP19-5, SRA1, PCTP, DBN1, GLS, RHBG, IL1A, ARL6IP6, CACNB3, RNASEK, TSACC, ETFDH, YTHDF3, ADAT1, KHDC1, RAB36, NOXO1, MMP11, TRDN, ABCB9, TBX2, RAP1GAP, ELF3, ZFYVE16, HEATR9, CLEC11A, SIRPG, ACMSD, NOXRED1, HOOK2, PLA2G7, SPRY4, KLK3, NAGLU, CIROZ, CA10, SPECC1L, CASP7, PRTFDC1, PIKFYVE, FASLG, POMC, B9D1, MOSPD2, BEX2, PCNX2, NCAPH, RGS9, EML4, SNRPB2, FAM20C, MRPL54, MRPL28, ITSN2, NUP62, SLC29A1, ADAM22, ALKBH6, FKBP8, PIP4K2A, VPS41, FZD2, PI15, STAB2, HSPB2, CYP4V2, PTPN5, CDY2A, PIAS1, C1QTNF2, CD40LG, DYNC1LI1, TRIM56, IL22RA1, POLD1, ARFRP1, ARK2C, SLC38A1, CBS, ANKRD53, TMPRSS13, BCL3, ACACB, CHCHD6, MYBPH, ZSCAN31, NECAP1, ZNF616, FAAP24, S100A5, CBLL1, ARHGEF10L, HECA, BLM, IL33R, F2RL3, PPIL2, NT5DC3, TRIM63, HELQ, FAM219B, BHMT, CMTM8, RAB3GAP2, CCDC185, PDE4D, UBAP2, TM6SF1, SYNE4, RAB11FIP5, ASAH2, SERP1, TMEM242, SCAMP1, KAT5, SERPINH1, MMP17, LYVE1, MYOZ2, ZNF189, BICRA, TOMM20L, POU5F2, SLC17A3, UBE2J2, CFAP410, SPTBN1, EFNB2, IGSF1, KRTAP6-1, CAPN9, FXYD1, KRT31, KCNJ9, LAMA4, PRAMEF2, SH3BP1, SOS1, ABCA9, IQCB1, SMUG1, PAX2, IHH, SYT6, CYB561A3, TIMELESS, GFRA1, MISP, ERBB3, NPL, ADCY7, RPL28, MRPS9, CSHL1, SLC11A1, ANKRD37, HS2ST1, ELAVL4, CNOT10, CERS4, LCLAT1, TMEM191C, FNBP1L, ESPNL, TMEM170A, H1-10, SLC7A6, ACTR6, LHX4, TIGD7, SCGB2A1, LRRC3, IL13RA1, EDNRB, SI, PCDHB5, EPHB3, B3GALT6, TEF, CRK, TNFRSF18, SMPDL3A, BIRC5, BMPR2, TMBIM4, PCSK9, TMEM67, ARHGEF19, TRIT1, POLR2J2, NDNF, KIF23, AKIRIN2, KCNS1, ACYP2, WFDC3, ZNF570, NID1, OPA1, PROKR1, PPP1R16B, CRYGD, CLMP, ZNF581, SGK2, CST9L, CMSS1, LRMDA, SSH3, QSOX1, CPEB2, BTN2A2, CCDC33, CFB, GSTT2, TP53BP2, ZNF565, PDCD7, RAP2C, SYP, SLC35A4, BRPF1, LMNA, NIT2, SLC66A2, DNMT3L, MEIS1, UNC13B, CKAP2L, DDOST, TUBB6, CCNE2, LRRC49, IL6, UBE2V1, ZNF77, MS4A8, C1QC, GALNT17, EIF5A2, CCDC170, OPTC, JMJD4, MATK, PRR5, GPC3, PSG1, CDR2, MRPL47, TRRAP, USH2A, ADAMTS16, OR4C6, PRELP, DPM1, SWSAP1, POMZP3, COL14A1, MT1E, OR1K1, ARID3A, SCAMP3, ALG12, PSG9, GUCY2D, SPG11, TEX55, FUT2, SPTLC1, PTEN, CHMP1A, ME2, PDE4A, STAT4, LRRC40, CACNA1H, ACKR1, PRKAR2B, ABCA2, TAF9B, DEFB132, CAPN3, CNOT7, SMTNL2, COLEC12, DUSP5, FPGS, POM121, GNA15, CCM2L, FOXQ1, DNAH1, PLK3, ARHGAP10, OLFM3, LILRB2, SLC34A1, LCE1C, SPHK1, DENR, H4C14, PIAS3, CPLX1, PECR, ZNF646, KLF16, WDR20, OVOL1, XAGE5, GNG2, SPTBN4, UCN3, SPATA25, SCAMP4, ELL2, DNM2, DTNA, ZNF425, SLC22A17, FLOT2, KRTAP10-11, NAA35, LRP2BP, BSND, RPN2, PROCR, NT5C3B, RBM19, KRTAP12-3, GCSH, TBC1D10C, PPP2R2A, IWS1, FNDC3B, KRTAP23-1, DFFA, WDR90, LRFN4, C19orf44, IRAK3, DNAJA3, GPBP1L1, TBX4, TMEM60, SERBP1, CCR8, FATE1, CBX8, ABCA7, DNTT, H3C1, LYPD6B, PDIA2, GPSM3, TMEM176A, SPAG1, SYT16, RIDA, TMEM52, BATF2, MDM4, PPFIA4, TIPE2, H4C8, DAZL, TUB, HMX1, OR5P2, DAPK1, PISD, WNT5B, PLN, GTF3C5, UFL1, NEFL, TUSC3, ZNF771, TRPM3, PIGK, FNBP1, LSM8, MRPL30, PRG2, UBE2L3, PITRM1, MRAP, CHST8, LAG3, SFTPD, CACNA1S, TRIM45, TMPRSS9, TMEFF1, ATG4D, LRCH4, SNX25, NMT2, PGLS, SEMA7A, XPO5, ABCC6, TLR3, CKAP5, SREBF1, CSF2, B3GNT7, OR2M7, LRRCC1, NLRP12, PSMD4, SLC9D1, CXCL13, EPN2, CLDN8, SLC35H1, NCSTN, NTN4, XPNPEP1, IKZF1, OR6M1, SNX20, CALCB, S100A8, TMEM229B, CELA1, NOTUM, ZFP36L1, SHMT2, WFIKKN2, COL4A1, SERINC2, HILPDA, DCAF13, PDCL, RAB4A, DUSP16, SNX8, SMIM12, SHROOM3, CPSF3, COLQ, SYNM, CSF3, RBM26, RAB3D, TGIF1

Column: pone.0151788.s008.xlsx-Table_S3-Unnamed_6; pone.0151788.s006.xlsx-Table_S3-Unnamed_6
Genes (1642): MRPL13, SP6, HAUS1, MARVELD3, SOX2, MED20, C1orf21, ILF3, CLK1, C16orf54, LYPD5, MYBBP1A, ZRANB2, CYFIP2, SMC6, CNPY2, SNRPA1, GEN1, LANCL1, TMCO4, CHCHD7, ADGRV1, DCPH1, COMMD2, CD300A, ARIH2, DPPA4, HLA-DOB, TMEM171, GNPDA2, MTMR6, CCT5, STAT2, AGT, ERGIC2, DNAJC10, METTL21A, PRB1, FGFR1, ATP11B, SPANXN1, MYOF, NPM2, PPHLN1, NUDT21, ANKMY2, MEP1A, PAK1, IDH1, CIAO2A, ALKBH7, MRPL32, DYNLT3, ASMTL, HYAL2, DAZL, GADL1, KCNA7, CHEK2, MTA1, CIDEA, ST3GAL6, TRPC1, NIPSNAP2, TMEM17, MTMR8, TOR1AIP1, DCP2, RSPH10B, HAX1, CRHR1, RPL26L1, USP8, KLRC2, TULP2, ARAP2, POLR3GL, OR7C2, MTF2, DIP2A, CHAF1B, ITPRIPL1, CHD6, INPP5J, POP7, HPS3, SCN5A, SPIN4, ZNF155, SENP7, ABCB6, EXOC8, RPA3, SECISBP2, MAGEF1, HSPA4, NR2C1, MYNN, PDZK1IP1, TXNDC2, CDSN, PRMT2IP, GALNT7, UQCR11, SUSD3, TMEM42, POLR2G, RAB37, PMS2, HPF1, HTR7, LRP3, ZNF22, RHNO1, COX6C, RBBP8, ZNF688, ZNF484, SHMT2, VAPA, RFX5, SPATA31G1, AQP7, ZNF136, KLF11, C7, POT1, CCDC22, SLC22A13, ZNF346, INSL4, SLC9A9, ATP6V1G3, PSMA1, SLC2A13, CWF19L2, SLC25A18, CXCR5, IFFO1, METTL2A, PBLD, WBP1, PITPNA, UBA3, MYO5C, HOXB9, FAM20C, STAM2, NUBP1, SLC2A5, ALPG, TEPSIN, HAUS4, MYBPC1, NUBP2, NDUFB7, VPS16, WRAP53, GFAP, SYNPR, HDHD2, CCNJ, APIP, TNFRSF25, PLOD1, CUEDC2, MCUB, KCNJ4, IREB2, TMEM174, NDUFB6, ADRB1, NREP, NUP54, RBM6, PSMD12, WDR11, NR5A2, PPP1R1A, SCOC, RFX6, YIPF5, ZXDB, KCNJ10, OSGEP, HOXA5, CEP192, RTKN, ATP1B1, KTN1, PCDH12, HHEX, TMEM126A, KLK11, EXOC2, ZNF84, TMCO1, STT3B, H1-10, SULT2A1, KRTDAP, LDAF1, NSMCE3, VEZF1, DDX1, SNX2, ZNF385B, GABRB2, DPP6, C1GALT1C1, DAAM2, ALPI, NCAM1, HIVEP3, RASSF4, FADS2, CDC37L1, TRPT1, IFT38, SIVA1, DNMT3A, PXMP4, PLPP6, ELOVL2, FASTK, STMN2, CCDC81, CRACDL, EBNA1BP2, CHDH, ZCCHC24, ERG28, SLC25A24, LUC7L, NOVA1, MCM3AP, MBD3, KCNK1, CD46, SNX4, KLHL23, C17orf58, PUS1, WDR18, RNF122, HSPA1A, CD8B, ZNF430, AZI2, CUTC, FBXL14, COQ3, WAPL, SPATC1, MRPL38, GMCL1, TAF7, PTPRF, PFN2, OBI1, TM7SF2, TP53TG5, CAPN9, PRMT2, SLC35B3, MRPL58, USP1, TRAPPC14, AKAP14, TRMT2A, INS-IGF2, TICAM2, TIMM23, FBXO5, MAGI2, SLC25A28, POLRMT, PROCR, IDH3A, RWDD2A, OSBPL8, PRPS1L1, ZNF184, RSRC1, ZCCHC7, SPIC, TMEM156, SNX16, ANKRA2, SOX8, TSGA10, ZAP70, USB1, ZNF684, RELCH, WWOX, ABCE1, CFHR5, E2F8, NDUFA6, PLRG1, SERPINB3, DEK, RAD51C, LSM2, CNTRL, SERP2, SLC25A32, ZNF226, AIRIM, LRRC40, FMO4, EXOC1, PTBP2, PPIP5K2, ARL3, ARL6, SRSF11, CCKBR, TSPAN31, BCOR, HDAC9, NCAPH2, RANBP17, MRPL41, UBL4A, KL, GTF2IRD1, DOCK6, MAPKAPK5, GPR161, SRSF7, SAP30L, ZFP37, HPRT1, MTTP, BIRC7, EFNA5, GGT7, MUS81, NSUN6, GPN3, UGT2B17, SLC22A23, CEPT1, SERPINB11, FBXL13, SLC6A13, AAR2, TNK1, WFDC2, CDA, PRR30, BEND6, TIPIN, ZIK1, XAGE3, HSPA2, RPAP2, PALB2, PBX4, GOPC, LSM6, NIPAL2, COMMD10, ZNF449, HAUS6, FGFR3, GLCCI1, OARD1, CYCS, ANKIB1, NUDT16L1, MYL7, CTTNBP2NL, PIGA, LONRF1, NUDT13, VAMP4, CGRRF1, PSIP1, EEF1E1, IMMP1L, IFNG, RAD17, IGFLR1, WSB2, ANXA7, TEAD1, C8B, AQP8, CCL18, FLYWCH2, PSMD5, PHF20L1, CBX7, TRAT1, TTN, USP19, SYNGR3, PIGC, PSMC6, UBLCP1, CEP43, TRMT10B, LY9, SACK1A, ARHGEF11, TPPP2, IFT25, CELSR1, DGKE, CPO, ELAVL2, TEAD4, PLS1, KDM5B, CIAO3, PPIF, ACAD11, DTD1, ECT2, ZNF141, P3H2, TRUB1, AMMECR1, CD101, RHBDF2, STIL, CDKN1B, RGS16, RTN4IP1, ZFP3, CCNC, RPS6KA2, PAX6, NDUFC1, PCED1A, MTA2, PCF11, MDGA2, C8orf34, CACHD1, GAD1, TMEM14B, PPA2, IFNA6, PRPF39, RGS7, ZCCHC10, SMTNL2, NCR1, TTLL7, EDEM2, DPM3, ZNF77, PPP1R2, APOBEC3G, PPP2R5D, MAPK1IP1L, TRMT10C, CDKN3, PUM2, TBC1D23, ARL14, DLX5, GGT1, PPIH, SORCS3, DEF6, TRAPPC9, TAP2, S100A14, C18orf21, GTF2H5, MON1A, CCDC85B, ZNF319, SPACA4, B3GNT2, CHST12, MARVELD2, INTS2, KRT75, RAB33B, SCRN1, RARS2, ESRP1, ESF1, FBXO10, KRT85, ATP6V1E2, ITGA6, MOXD1, KLK4, PRKACB, SC5D, VWCE, CEACAM5, HDAC8, CPLANE2, PHF6, DLGAP2, EMP2, MRPL37, RBM25, AGPAT5, VWF, PMS1, GRM3, RAD21, ZNF780A, COQ5, UVRAG, SIGLEC11, IER3IP1, SLC17A2, PGBD2, UPRT, G2E3, PIH1D2, EMG1, TEKT5, ADGRG6, STK31, FOLR1, BECN1, AGMO, KLHL5, PLEKHF2, MIF4GD, ABHD13, IL18RAP, ADAT2, ZCCHC17, KIF2B, ALG2, PHB2, CD3D, DCAF16, ZNF14, NEK7, TRPC6, HYCC2, MRGPRX1, NHERF4, CENPK, ZNF92, ST6GALNAC2, MRPS11, SMARCE1, SRPRA, UNG, SWT1, ZIC4, PCDHGC3, EMP1, NSUN5, INHBC, GAL3ST1, FILIP1, SLC6A20, RNF214, ITPA, SFRP5, PRICKLE1, BDP1, NOG, SLC26A2, MBTPS1, ABHD12, BLOC1S6, TOMM20L, CCL7, MRPS22, SAXO4, BTLA, DQX1, CRBN, TMED3, NAT2, EVL, VPS45, AGTR1, SCLY, HIPK4, LINS1, SLC35D2, VASN, PURA, SOFU1, INO80E, TIMM9, DDI1, HEY1, CARD6, GTF2A1, NOTCH3, EXOC3, LIPH, PTPN2, HLF, CDK5RAP1, GIMAP2, DMXL1, RPL10A, KRT12, BLTP3A, AQP1, AP3M1, ZSCAN22, WRNIP1, HAAO, RAI14, DYDC1, KLHL9, AIF1, PRND, RASSF1, SNRPB, PAOX, PTPMT1, PIM3, MFSD12, PTPRC, CRISP2, ALKBH3, CALR3, CDH13, GNL3, SEMA6D, OR7D4, LAMTOR3, SMOC2, ACAD10, PWP1, KCNIP1, ZNF559, ITK, CANX, ACSM5, DEPTOR, DPM2, TMPRSS3, RERG, PHF5A, NUP107, CZIB, DHODH, RNF126, NRIP1, UBXN6, KLHL10, DNAJC19, DCP1B, KLHL40, RRAGA, NR4A2, SHPRH, SLC9A2, ITGB5, PRR7, ALG5, PRR14, SH2D1B, SLC25A31, SUMF2, BCKDK, ZNF335, MTMR11, PLEKHH3, INHBA, RPAP3, ABCB10, B3GALT4, ZNF45, STK33, FBXL3, TMEM38B, TOR3A, TBX15, UBASH3B, RIPK2, DCUN1D5, TSACC, MORF4L1, ZNF227, RRAS2, PFKM, TXNDC12, LILRB1, CALD1, SDHD, HOXA9, FUNDC1, C1orf174, KRT80, NBL1, MRPS24, SLC39A10, KIAA2013, RCN2, MAP7D2, SAMSN1, PPP1R21, SH3TC2, DENND1B, CAPRIN2, TMUB1, MBIP, LBH, DUSP22, UROC1, HINT1, PAK1IP1, H2AC18, ZMYND10, TM9SF4, SOX10, CDKL2, ATP5MJ, SLC22A1, ANK1, UQCRC2, ZNF451, MYO1D, PRODH2, CLN5, DHRS9, SLCO1B1, CAPZA3, ODF2, PPCS, REEP6, HCN1, MUC2, TIMM10B, METTL18, ZNF18, PIGF, NDUFB5, ACTA2, ASH2L, ZNF350, CD22, LRRC61, EXOSC9, MRFAP1L1, TADA2A, SRSF5, RBMXL2, RBM15, SEC23A, TRIM27, RBM7, AFG1L, GRM7, TMEM116, SLC26A8, ZNF581, PCMT1, CAV1, HSF2, PAPSS2, B3GALT6, SEC31A, PPIL3, UBE3B, TRAF1, IDNK, CD2BP2, SPMIP9, SLC15A4, ATG3, HIKESHI, NIP7, ARHGEF16, PTPN6, ADPRHL1, CCL15, SERINC1, ADAM32, CYP2A6, TMEM208, DNTT, FBXO40, ZNF32, SIK1, TAB1, TMEM243, CST9L, ST13, PLK3, OMD, RBFOX1, ATP2B4, CNIH4, TBCE, RBM45, ATAD5, RAB8B, UBR7, NOP10, FAM78A, ZKSCAN5, SMARCB1, EMC7, MCCD1, C5orf15, DDX28, CD34, SDC1, AMHR2, MPND, RRAGB, TRMT9B, NPAP1, MAMDC2, CSTF3, MRPL30, ZNF432, AK7, AGFG1, SLC26A4, TP53I3, SCAND1, BMP4, TSPYL4, RPF1, H4C12, LYRM4, IMPDH1, AKR1B1, SP5, SSBP3, SLC39A1, RIMS1, GNAO1, SMIM15, ANKRD49, TMEM260, SLC2A7, ATP10D, NMD3, TMEM11, ANKRD12, DNASE1, FSAF1, KRTAP4-2, BTF3L4, TAF9B, MED27, TSLIG1, FKBP3, LDHD, PGLS, DUSP12, METTL6, YTHDF3, MPP2, DHX33, MAST1, ITFG2, HNRNPH1, AKAP3, PPP2R5C, MBD4, ANKRD16, TMEM134, CHN2, CD28, RMDN3, CDC123, PIANP, NOL4, C1QTNF9, NUDT18, CLDN7, GABRB1, MCRS1, TM4SF1, SRRM1, ZNF160, CMIP, SCARB2, OR4X2, GFPT1, MTMR7, DRC8, CADPS, NIF3L1, JKAMP, SERF1B, CREG2, SCGB3A2, MB21D2, USP16, GABPB2, TUBAL3, WASL, MRPL15, RFXANK, PWWP2B, FXYD6, SIN3A, PIK3CB, PLB1, GET4, ABCF3, SHISA4, ACP3, EMCN, FBXL7, YWHAH, TMEM132A, TMPRSS15, RFC4, BICD2, CELSR3, PDZD8, SLC39A13, CBLN2, LMAN2, LDOC1, TAF1A, TIGIT, RAG1, CD99, CTH, SUPT20H, TRAP1, MPDU1, MTIF2, CMTM8, CAMKK1, RNF182, DYNC2I2, NEXMIF, TGM2, SETDB2, CKAP2L, DDO, RANBP3, RNF133, ZRANB1, ZNF324, COQ10B, ABCB7, DCST1, EPS8, BOC, PRDX3, YBX3, TMEM98, TDP2, KRCC1, PNMA3, SNX27, ALYREF, CIMIP1, EDN3, PIAS3, NEURL1, EBAG9, SVOP, MSR1, COX5A, TENT2, SLC4A7, SYT13, MGAT2, OSTC, IL12B, NUDT6, CIAPIN1, SUMO2, VCPKMT, MFAP5, CCR8, MAFG, PCK1, IGSF1, CDC45, ARMC8, SRD5A1, CDK6, METTL3, GLUD1, GZMM, ARK2N, RRP15, SFR1, PPP3CB, GORASP1, CNDP1, SLC3A1, SNRPG, ADTRP, PRPF40A, CPNE8, BRI3BP, GMEB2, MAPK10, JAG1, CHCHD2, SINHCAF, CTRL, PDCL3, ALG6, GPX2, TRAPPC4, FAM149A, PRRC2A, DPH2, GABARAPL1, DUSP26, SMYD1, GOLGA7, CD47, PUM3, SLX1B, TSNAXIP1, NCBP1, PLAT, CNP, HHAT, EDC4, RAP2C, SLFN12, DNM1L, CXorf38, LARP7, TSKU, CNOT1, SELENOT, YEATS2, SNX21, PAX3, VPS35L, NSG2, PPP3CC, NME3, CNR1, TSNAX, WNT3, IL16, SDR16C5, TMEM147, AKIRIN1, AMN, ADSL, POFUT2, REPIN1, MED30, MTPAP, PDS5A, SLC38A6, BSPRY, FAHD2A, PTGER1, ELOC, GABBR2, ERBB3, ARV1, VEGFB, CLDN18, ADGRG7, ZNF676, PON3, PAMR1, LMAN1, ADH5, MLC1, GRHL1, NEFL, ZNF287, ZNF23, RHD, F2RL3, L3MBTL3, H2AZ1, SLC75A1, TMEM165, PRELID1, SNAPIN, UBQLN1, SLC9C2, MRPL52, BRPF1, TTC14, FAM221A, C19orf25, TOMM22, TNKS, NCKIPSD, ANKRD34B, CCT8, FBXW7, CAPN7, ANOS1, FAM219B, CCK, FBXW5, CHCHD1, ZNF267, KLRC4, RASGRP1, NOP16, RLIG1, ZNF576, SEC22A, DNAJC5B, PSMD8, EIF2S2, MRPS23, POLD4, PLPP2, KLRB1, ANXA13, NSMAF, GGA1, ENPP6, LHX4, HNRNPH3, BRF1, GOT1L1, CDH11, DENR, PCNT, NUP58, ARSA, TRAPPC2, PHTF2, CDYL, LIG1, NPR1, JOSD1, SNRNP40, PPIG, LURAP1L, SRF, ZHX1, AP3S1, UTP6, PDCD2, LSR, DACH1, ZNF280D, PHIP, HERC4, DMRTB1, E4F1, ITPKA, BICDL1, ALDH1A3, DNAL4, ZMAT1, SH2D1A, AXL, TEDC1, FAM107A, ARMC3, PRDM2, MRPS33, MRPL22, MINDY3, ZGPAT, FBXO39, NUDCD2, BBS7, TMEM230, ECI2, C8A, PKP2, DHX36, SKIC2, TMOD2, PAXX, CLEC3B, RABL6, TACO1, NAP1L4, ABCG8, RPP21, ATRAID, CEP70, SURF4, RETSAT, ACE, MICA, RAC3, CAPN10, MRPL16, ZNF572, CETN3, PPARG, DYNC1I2, VRK1, SOSTDC1, VTI1B, EXOSC4, ARHGEF7, TBL2, RNF152, DNMT3B, PRRX1, MRPL51, AOC3, TRNAU1AP, NAGPA, AHNAK, TMX1, RPE, TEAD3, SRSF6, COL6A3, CYB561D2, CDC40, SAAL1, ZNF644, BCL2L11, PEX1, ZNF462, TMUB2, GLO1, UGT3A1, TMEM256, NKAPD1, PDE5A, VTA1, ATP8B3, DRAM2, RABGGTB, ZFAND2A, SLC50A1, SEPHS1, THUMPD2, EIF3E, EMX2, FIP1L1, EIF3I, AMPD1, EMX1, DMBT1, EPB41L4A, ATP8B2, ING1, FHIP1B, ING5, C1RL, OR1B1, DDX4, TRARG1, TBK1, DCAF7, RIOK2, IL17B, NTHL1, ZNF273, NKAPL, DLG5, OSBPL7, HM13, CENATAC, GPX8, LAIR1, ARL5A, CKB, MAEL, SLC25A20, PECR, SCP2D1, SMCO4, THEM6, ANO3, IFT80, RNF19A, NFATC2IP, CLCN6, EIF4E, NAP1L3, TM6SF2, SNRNP27, DAXX, SLC37A1, GAD2, SCEL, RETNLB, KRTAP3-1, LSM8, ATP5F1C, CALML3, STOML1, MANBAL, HOOK1, SLC22A14, ZNF75A, LIPG, SMIM19, GDAP1, BCL7B, A1CF, GCG, SLC66A3, TMED6, GPC6, CCL21, PRPH2, PFKFB4, LY75, MSANTD3, GGTLC1, TUBB2B, ZNF223, GSTO1, DIS3, POP5, CFAP53, GOLIM4, PHGDH, CAB39L, GIMAP7, IFNB1, MAD2L2, ACBD6, UBP1, CCL3L3, TSPAN17, TRMT11, SEC23B, CREBZF, EHHADH, EFHD1, DBN1, KRTAP19-3, CCNYL1, TSEN15, THAP12, SP2, BRD7, FOSB, RAMAC, UBE2W, NUP210, CEP72, SLC22A6, DEAF1, VPS72, ATOSB, HMGXB4, EID3, RSF1, ATG10, MYOZ3, DUSP11, PAPPA, KRI1, TMCO2, FOXA3, DCTN6, FMOD, IKBKB, TMEM143, LRRFIP2, BRWD1, MED7, A2ML1, MSL3, CDH10, GLCE, TMEM168, XG, SEZ6L2, RASSF6, SAMD1, OR51M1, FZD6, MTIF3, PDGFRA, LY86, NUDT12, LUC7L3, THAP6, SPATA21, SART3, TMPRSS12, CMTM7, TMEM121B, RCHY1, SMC1B, NDUFS6, DDX18, RPL39L, MOGAT3, SLC30A9, MRPS28, SS18L1, CD84, DIXDC1, SDF4, OCLN, DDX5, COL3A1, RPS6KA5, POU6F2, MCM4, FAM156A, THOC1, ATP1B3, SLC16A10, COL4A5, GIN1, TRMT1, SRSF12, ATPAF2, SRSF1, MMP23B, LPAR6, NEFM, COMMD6, VAMP1, RNASE2, TMEM204, BCAT1, RHCG, FAIM, FAM76B, CRYGD, BBOF1, CAMK2D, CIART, AANAT, USP42, IMMT, CCNT2, FREM1, WDR45B, C9orf72, GET1, SRSF10, SPG11, COPZ1, IFT54, AKAP8, CLCN7, SHROOM2, RB1, DNAJC14, PSMD14, TRMT6, FGFR1OP2, TNPO1, KLRC3, FBXO8, OR4N4, BRIX1, CYP3A4, ASAH2, ZNF28, DOCK10, CNOT10, CAPZA2, SERPIND1, FHL2, SLC38A4, TMEM139, PSMG1, PABIR2, TMEM125, RPA2, FUT1, RAB3D, SLCO1B3, CRTAM, FSCN1, SNRPA, PDS5B, MESP1, TUBGCP6, RTP4, OXR1, ACTRT2, FBN1, SPATA17, PHLDB2, BCL11B, FMR1, SET, ZNF276, RFTN1, TUBE1, GSTM4, CBFA2T2, UFL1, KLRC1, ZSCAN21, YJU2B, GSTA3, HIGD1A, SERPINB2, ADGRA3, MAP1B, GTF3C3, KDM5C, NDNF, CDC42EP1, BCAT2, BUB3, ETFDH, THOC7, ANKRD10, CUTA, SLC22A17, HSPA14, SLC44A3, BET1, PKIA, MYOC, MDK, FBXO4, MLPH, LSM1, FGA, DCAF17, TMEM25, PIGB, KBTBD8, ETFB, ATR, C1orf56, FANCD2, HMGN4, RBPJ, ZNF616, MMD, SKIC8, CRCP, GJB7, MSTO1, DIABLO, CAV2, SLF1, ZNF800, MCM5, SLC25A51, NCBP2, GPRASP1, TTC8, ARF6, GLT6D1, CTDSPL, NEK8, SLC30A7, ANTXR1, NPL, SLC25A36, SMARCD1, ADARB2, MAPK4, FOLR2, MRPL50, CCL11, G3BP1, RXYLT1, TXN, AIM2, PCGF6, TAF2, VPS4B, NDUFS4, TSPAN1, CCNL1, CATSPER2, SEC62, LRRC8C, ZNF573, SUMO1, DPH1, STX7, GMPR2, FERRY3, PMAIP1, QNG1, TXNDC9, WFIKKN1, AGXT2, CGA, HDAC3, SRFBP1, INSL3, SNUPN, COPS4, UGT2A1, CTSC, GPRIN3, NELFA, C10orf88, RASA2, ACTC1, ZNF649, ZNHIT3, APOBEC2, SPTBN5, DIDO1, LRIF1, DCTN3, PTK2B, INA, DNAJC27, ZNF182, TMEM187, TMEM135, SLC7A6, OTULIN, MRPL46, NSMCE4A, ZNF292, UPB1, PLEKHA6, NLRP4, DNAI1, CSTF2, FNBP4, ZFP36L1, COG8, GMFB, SLC25A26, LDHAL6B, SLC16A5, AKTIP, C1D, TRIM26, DDX54, LTN1, SLC39A3, TRIAP1, NMU, FUBP1, DAP, CNPY4, SUZ12, COLEC12
